Paper: PMC8365962
Gene lists read by software from the paper's tables and supplementary files (Rummagene). Names were converted to human gene symbols, whatever the organism studied; row order is not kept.

Column: 12935_2021_2146_MOESM11_ESM.docx-0-m6A_related_genes
Caption: the most positive relation with FTO (Coefficient = 0.5080, P = 5.43e−26) (Additional file **11**)  Additional file 11: Table S6. Correlation of LncRNA AC026691.1 and m6A-related genes
Genes (12): ALKBH5, FTO, HNRNPA2B1, HNRNPC, IGFBP3, LRPPRC, METTL14, METTL16, RBMX, WTAP, YTHDF1, YTHDF2
